Source: Rummagene, which extracts columns of genes from supplementary tables. Genes are given as human symbols even where the study used another organism, and not in the table's order.

Genes (7): ATP5PF, F2, F3, F5, F7, F8, F9
Column: pharmaceutics-13-01658.nxml--Formula_Code
Caption: < 0.05 results in NPs with greater mean particle size (nm). As shown in **Table 2**  Physicochemical properties of At-Ca PLGA NPs formulations (F1–F9). Data represent mean values ± SD of at least three measurements(nm)F1F2F3F4F5F6F7F8F9

Paper: PMC8540852
